Paper: PMC10341729
Source: Rummagene, which extracts columns of genes from supplementary tables. Genes are given as human symbols even where the study used another organism, and not in the table's order.

Column: ijms-24-10770.pdf-1-Primary_Antibody
Genes (6): LDHA PDK1 PDK2 PKM SLC2A1 SLC2A3
